Paper: PMC10662950
Source: Rummagene, which extracts columns of genes from supplementary tables. Genes are given as human symbols even where the study used another organism, and not in the table's order.

Column: elife-91406-supp6.xlsx-B_cluster28vs7-gene; elife-91406-supp6.xlsx-C_cluster21vs7-gene
Caption: clusters for tRG and oRG cells based on their marker gene expression (Figure 7A, **Supplementary file 6**)  Cluster markers in the integrated dataset, related to Figure 7.(A) Markers identified using the ‘FindAllMarkers’ Seurat function. (B) Differentially expressed genes identified using the ‘FindMarkers’ Seurat function, between cluster 28 and cluster 7 of the integrated data. (C) Differentially expressed genes identified using the ‘FindMarkers’ Seurat function, between cluster 21 and cluster 7 of the integrated data. (D) Markers of human outer radial glia (oRG). (E) Markers of ferret oRG
Genes (200): AQP4 GPM6A NSMF SLC1A2 DTNA SLC7A11 AHCYL1 PLAT SSPN RARRES1 SLC14A1 CTSH ID3 DBX2 AGT HSPB1 HAPLN1 ATP1B1 RAMP1 HSPB6 PKIG ANXA1 BMP7 GJA1 PTPRZ1 KLHL40 RARRES2 NEBL RFX4 IER2 EGFR GLIS3 HTRA1 SPON1 B2M ALDH2 NFKBIA ANXA2 LPAR1 PCDH17 MASP1 PIK3R1 NUDT4 DIRAS3 CD44 CCDC3 PLTP RHOB CD38 LGALS3 MAPK15 SAXO4 GADD45B SELENOW LIFR ANOS1 FIBIN PCSK1N ADD3 SELENOP RGMA JUNB FOXJ1 COTL1 LRRC17 CHL1 COL9A2 CADM2 GATM CRYAB SCRG1 PMP2 GLUD1 RAB31 ZCCHC12 S100A6 PEA15 DIO2 PDLIM4 TPBG ATP1B2 TIMP3 AP1S2 PRR13 ADIRF DUSP6 MAD2L1BP GFAP ARL4A ANGPT1 SLC7A5 GPR75 VCAM1 SPARCL1 MMP2 CCDC80 DYNLT1 CNTN1 LIX1 CITED1 CAPSL CSPG5 TAGLN RAC3 TRH CIMIP2B F3 HBEGF IL6ST CACHD1 NEGR1 CHST1 CTXN1 RPS2 LTBP1 ZEB1 RGS20 SEZ6L S100A10 DTHD1 RPS12 TPPP3 OGFRL1 APOE ID2 LRIG1 EDNRB EFHD2 GPR37L1 HSBP1 CAVIN1 IGFBP2 ZIC4 NELL2 NTRK3 PAQR6 RERG LAMP1 CHAD ADAMTS8 SESN3 FAM107A CXCL14 CAPS SNCB FXYD1 ITGB5 SLC4A4 NECTIN3 NT5E GPR157 ITGA6 GYPC CPE SCD5 PADI2 KCTD12 FBLN2 NTM ADGRG1 SEMA5A GRAMD2B COQ4 NCAN QKI OLFM2 ITM2B NTRK2 BCAN PRNP SAT1 S100B DAAM2 CDO1 LRRC3B NMB TMEM100 MTSS1 GRM3 LPAR6 OLIG2 ID1 NWD1 ADGRL3 PHYHIPL TSC22D4 SERPING1 LRRIQ1 IGFBP5 CLEC18C NFIA LTBP3 BAALC ISG15 CXXC5 CTSB PLP1 ATP1A2 CD9 PBXIP1

Column: elife-91406-supp6.xlsx-E_Ferret_oRG_marker-Gene
Genes (1446): HEPACAM FBXO6 PFDN2 PHACTR1 TOX SDC2 NUDT4 EEA1 CCAR2 RACK1 KTN1 GPT2 HES6 BECN1 RASGRP2 SMC2 MPST TUBB PELI1 CPQ MRPS26 ELAVL4 ALDH7A1 NHSL1 VDAC1 UBE2S CDC26 INSIG1 GJC1 RASAL2 HES1 UBAC2 RPL7A AURKAIP1 NPC2 UBA2 ZNF367 STMN1 ACBD5 TACC3 APBB1 MLEC CALM3 CENPA NRXN3 PEG3 MTCH1 GABRB1 SPRED1 FRAS1 RPS12 PCLAF HECTD4 MKI67 RPL7 CKB LYRM4 FOXM1 PSMC6 FTL RPS14 FDPS GCHFR ARX CDKN2D DLGAP5 FANCF ILF2 NAIF1 RNASEH2A PISD IDH1 TSPAN6 CFL2 TRA2B GTPBP4 SAMD8 SERPINH1 TPM1 GPM6B TLE1 TMIGD1 TM9SF1 QDPR RPL29 RPL37 SAT1 MANEA TMCO1 R3HDM2 EFHD2 RPS19 SCRN1 LAMTOR1 PRELID3A LYN BUB1B ARF4 NUCB1 PSME1 RABAC1 GOLGA7 FKBP9 CANX MSI1 TRIM13 MNS1 TMEM50B UBE2L3 SLC33A1 LSAMP NRXN1 PCYT1B B4GALT3 VCAM1 RPS21 GK5 TRIM59 PCDH17 MED25 POLR3K ADRA1A HNRNPM MBTD1 PDIA6 DYNLRB1 CKAP2 SEC14L1 EIF3J ACAT1 SCAMP1 RGS20 ACAT2 SLITRK2 CSDC2 GFAP CCT2 ZFAND5 FABP5 ATP1A2 RAN RPL28 APC PLD5 YIPF1 NRSN2 ITGA6 CENPF DPH5 NACA RBFOX2 SEC16B TEX30 PABPN1 PRMT2 DIPK1A SRFBP1 R3HDM1 SLC22A17 TTYH1 METTL27 SNTA1 GPAT4 ZEB1 MPRIP GTF2A1 OTX1 RPS6 EIF4B GAPDH KIRREL3 DCAF7 SLC6A1 RPL6 RPS3A PRDX5 LITAF SLC6A9 KIAA0232 MRPS11 PCBD1 APOE PPP1R12A SIPA1L1 GRHPR HIPK1 RPL36A TNC SMIM15 ILK PALS1 RPL13A ZCCHC14 PLAGL1 NUSAP1 POP7 FGFR1 IL11RA RGCC SLF2 AHCY NCALD ST13 PCBP2 KHDRBS3 PTMS LRP8 IFNGR2 NCAM2 IGFBP5 CPLANE2 AKR1A1 ENC1 RPS15A ARHGAP11A MLF2 IDH2 RPS24 ROBO1 DHX9 CCNG1 KIF20B UBE2H CALM2 SOCS2 TRAK1 CTCF LAMP1 JPT1 PDE3A DUSP4 HIGD1A ILF3 SPECC1L PARVA ETV1 MAPRE3 EPHX2 KNSTRN CTXN1 TARBP2 RCC1 AGPAT3 GGH PRC1 CARF RAB6A NEK2 MMD CTNND2 CKAP5 CENPW SLC20A2 EWSR1 UBE2I RPL3 SRSF6 TMEM237 FGFR3 TRIB2 TIMP2 SNRNP40 DGKB RPL27 SEC11C SRSF1 SEMA5B FUT9 ABHD17B EPB41L3 COBL TMED7 APOC1 PPIB SNX8 SEMA6A BCL11A HNRNPUL1 NGRN CENPN PNMA1 LY6H FAM114A1 OCIAD1 DDAH2 POU3F4 TSPAN33 AKAP6 RRM2 SPC24 TTYH3 TMEM205 RPS11 PSAT1 FGF13 NEO1 PACRG OAT PABPC1 SDHB SLC9D1 MOXD1 NRG1 RPLP0 NDUFB10 CCNB1 GM2A MID1IP1 NDFIP1 RPS20 VWA5A DCLK1 KIF11 RPL18A BMP7 SURF4 CTSF CAMK4 PRPF31 HS3ST1 NOTCH2 CUTA KIF22 HIGD2A CDK5R1 NEIL3 ETFA COMMD1 ATG3 LBR PNP COL9A3 SLC1A4 PHLDA3 MXD3 PLPP3 TBCA SLC3A2 SFRP1 RPL8 ZBTB18 PNO1 ZFHX4 SNN MRPS31 STIP1 GET1 PDCD10 POLR1C SBDS NDUFS3 ELAVL3 ZBED1 COMT PSMA3 ATP5F1B MTFR1 DAD1 VLDLR PPIH CLCN3 DCK RAB10 KIF15 CENPM RHNO1 NNT SFXN5 HMOX2 GARNL3 MEST TECR MGAT4C LRRC58 DRC8 CSPG5 ANXA5 CCNG2 CRADD CLIP3 YARS1 SLC8A1 FAM110A PDHB PRR11 KCNJ10 SPTLC1 S100A16 DACH1 ADGRG1 IGFBP2 PTTG1 GNPTG RTN3 CHAC2 RPL12 SNX5 ASS1 TMEM222 SFPQ CCNH UBE2E2 CYTH2 NDUFV2 GNAI2 ABHD4 DUSP3 GPM6A NRN1 SLC7A10 CDKN2C TCP1 GJB6 CCSER2 NEK6 LCA5 NDUFA9 DDX3X PLK1 RPL11 PDCD5 TMEM65 SCD FAU GNG12 MEAF6 QKI TST BCL2L11 COPS9 ATP5PD HDAC2 HTRA1 OIP5 KLHL13 ZPR1 PRMT5 SENP2 ARHGAP12 CORO1C ATP1B2 UCP2 SNAP23 SQLE PAQR8 DNAJC3 RPS8 MCL1 COPE ENOPH1 NR2E1 PTMA RPSA MRPL55 SLC30A1 RPL23A SLC25A5 RAB3D RPL14 DKK3 HES5 CERS2 SMC1A RBMX AAMP GRIA2 ITGB1 TRAF4 AGA GPATCH11 HSP90B1 MRPL11 RRAGB CDCA7 CPE MAGT1 IGFBPL1 PTTG1IP PFKP TOX4 SEC62 RPS27 PSMA1 CAPN2 RTCA TMPO DMD ADORA2B TSPAN15 PTPRZ1 EFR3B YPEL1 IDH3B TMX1 CBX3 HNRNPA3 HIBADH ADGRB3 MAP1LC3A LSM6 MYO6 TSPAN17 CSRP2 RRM1 AP1S2 ANXA6 ANXA11 RPL13 TSPAN3 RNASEK JAM3 ELOVL5 CSDE1 PRIM2 SNX3 TOB1 SNRPA SOX6 RAB6B HMGB3 GRM3 GAP43 PBDC1 NEUROG2 PRKN EEF1A1 TIMM17B LYPLA1 PMPCB CDIP1 RNASEH2B SRGAP3 CEP44 RAB14 GCLM CPSF6 DBF4 FAM167A LRCH2 SPARCL1 VPS37B NFE2L2 TOP2A NDUFA13 RPL35 CTHRC1 PPP1R14B GOLM1 RPL10A MRPL17 GDPD2 PDIA3 CAMK2G NDUFA1 SAFB NCAN PABIR2 TLN1 GOT2 FADS1 PPP2R3C SALL1 DIO2 ADCYAP1R1 AP3S2 KCNC1 UBE2L6 RPL10 HMGA1 DTX4 FAM171B APCDD1 HNRNPK PTOV1 APIP LAPTM4A DUT ZNF250 TEX264 PAIP1 EIF3A SAT2 KIF5B ACAA1 PCBP4 MIEN1 PDCL3 EMID1 ELAVL2 TCAF1 STX7 FAM168A EIF2S3 RNF180 WARS1 TAGLN3 PPP2R5A DST KCNB1 PTGFRN DHRS1 S100A1 ANKRD12 PARM1 ARF3 RPS16 TMEM131 SNRPD1 SRSF7 FAT3 NPM1 HSD17B7 AK3 SOX9 NDRG2 PBX1 CFAP97 CCDC91 CHCHD2 MGLL LSM7 PXDC1 NDE1 MEGF10 PLXNA2 PICK1 MDK KIF1A CCT8 LTV1 POLR1H HNRNPA0 MFF WSCD1 PIGP TNRC6B ZNF704 WDR41 MYCL FAM217A GRIA1 NMNAT2 EPHA5 IMPDH2 CYFIP2 VIM CCT6A SDHD DNAJB11 HS2ST1 BPHL ADGRL2 SYT11 PPP1CA JCHAIN SSBP2 BBX SERPINB6 COPS5 EMC2 RPL37A BCLAF1 IQGAP2 FLYWCH2 RPS4X GABRG1 EEF1B2 ITGB5 PHGDH EIF4A1 TSPAN7 PSAP ITM2B FOXG1 THBS3 USE1 RPL15 NUDT9 BCL7A CEP70 GABPB2 MANSC1 SLC22A23 ELOVL6 GLUD1 PACSIN3 NEUROD2 LGALS1 MRPS24 DYNC1I2 NDUFA5 STOX2 GABRA2 LSM5 CDK2AP2 SRRM4 HNRNPAB DNPH1 SAMD4A CDK17 TP53I11 NREP RPS13 DIRAS3 TCEAL8 PDCD6IP CCND1 KNL1 DNMT3A CALCOCO2 GADD45GIP1 POLR3H FHL1 LRAT GAL3ST1 PODXL2 TAFA3 DECR1 DAZAP2 NDUFC1 ZFP36L1 BPNT2 PRPF38B RGN SDF2 NME4 RFTN2 YWHAG RABGAP1 ENHO CDC20 CLIC1 NOP53 XBP1 NSMCE4A FUNDC1 PGM5 EIF3L UBA52 SALL3 CNDP2 TBC1D23 TMEM17 TRIL CDK1 CIRBP DNAJC9 FGFBP3 SUMO1 AP3S1 B3GALNT1 CRB2 AQP4 NEXN EMX1 HSDL1 RHBDD2 NEUROD6 TMBIM6 RBPJ ARSA GTSE1 KEAP1 TM4SF1 DHCR24 HDHD3 COBLL1 ASF1B NDC80 XTBD1 LMBRD1 NRXN2 ATP6V1G1 ALDOA CNTFR CIPC AMFR RTN4 FAM89B ARHGAP5 RPL21 PRKX NRBP2 MYO10 ASPM H3-3B BCAS4 UBE2E1 OARD1 HMGN3 ACSL3 PLEKHG1 SLC44A2 KLHL7 S100B RNPS1 FBXL20 LIX1 BLOC1S1 PIK3C2A ID1 GOLIM4 PDZD11 STX4 GMPR ACBD7 CAMK2D CSGALNACT1 SET NEUROD4 TAX1BP1 TNIK ANOS1 PDPN MMD2 SIRT5 RPS7 KITLG MATR3 HPCAL1 RAB18 FAM107B TRIM47 DYNLL2 HOPX MANF ACAA2 EIF3H SNRPE RHOA SLC1A3 PRKRA LDHA GLCCI1 CEND1 RAI14 NPAS3 SMARCA4 PYGB DEPDC1B PTP4A3 LRCH3 MLLT3 HSP90AB1 CHD7 ABRACL HSPA5 AZIN1 RAB1B MSH6 PCIF1 NDUFAF3 HMGN1 UGP2 SULT1C4 ARK2C SMIM7 SPC25 HTRA2 KCNQ3 CCNB2 TMSB10 KIF21A RAP1B HNRNPH1 CHMP4B SUPT4H1 DNAJC2 RAB21 ZBTB37 RIDA ZCCHC24 PFDN5 MAST4 CASTOR1 PRPF19 HMGA2 EMC7 HMGB1 FKBP3 ENO2 GPAM LMF1 TTC19 PPP2CB EGR1 LGALSL SUV39H2 TMEM127 TCF25 SHISA2 SQSTM1 ACOT8 SEZ6 TGIF2 TMX4 KLF6 PSMB1 PON2 HGF GLUL CALR RELA CROT SOX2 FGFR2 FABP7 CELF1 SCP2 SGO2 HSPBP1 ATP5F1D ATXN10 FNTA PDLIM4 PRPSAP1 EPHA3 MGST1 LMCD1 DYNLT2 RDX FOS SELENOS MICU2 DDAH1 FIP1L1 MRPS34 MRPS21 TBPL1 EEF1G HNRNPC BIRC5 LAMTOR5 LYPD1 FKBP2 LRIG1 NF1 COPS2 GOLPH3 RAP1A ERBB2 SMIM18 ATXN7L3B TXNDC15 ZNF711 SLC38A3 TSC22D4 RAB3A CLNS1A EIF6 ETFB ENPP5 PJA1 SLC38A8 RPL18 HMGCS1 NQO2 DNAJB9 SFT2D1 EHBP1 DSTN TACC1 MCM7 DSN1 BLOC1S5 RPS26 MAD2L1 ANKIB1 ZWINT ILKAP CHAMP1 LYL1 MED30 PEX11A SPRY1 RPS5 SC5D SLC2A1 EZH2 VEZF1 CCDC85B CHIC2 GCA SIRPA DAAM2 RAB5A TMEM106C FRMD4B ADD3 ARL6IP1 S100A11 KIF1B LHFPL2 SGO1 CD19 NUP37 ID2 GLI3 IFI44 DYNC2I2 BAD PIGH ARL13B ZHX1 LIPG FAM53B PAX6 PRDX6 EIF3E CCN4 UHRF1 RPL26 ETV5 NFKBIA FAM181B PSMA2 CLDND1 BTBD17 NT5C HEY1 PLAC9 OGA RABL6 HOOK3 ARHGEF6 EIF1AX RPL30 TMSB4X YIF1A ST8SIA1 PTPRD GPSM2 GPX1 NAV1 TSPAN5 BAALC CSMD3 APBB1IP LDHB CNN3 SCARA3 HMGCR PTGR1 ANP32B GCSH SLC25A1 UBE2T SORBS3 GULP1 DIPK1C NCAPG IQSEC1 HNRNPU SLC16A2 TVP23B DDX47 RTN1 TIFA RPS18 GARIN5A NCAPG2 SLC7A11 BAP1 DOCK7 RAD21 MACO1 AK1 TNFAIP8 RRM2B CMIP SCRG1 ARHGEF12 ZNF146 APP CD2BP2 ADK PDGFC NHERF1 ATP2B4 KLHL5 TMX2 MED28 FBXO5 TCEAL3 SHISA6 JAM2 DNAJC1 RPL32 NUDT19 DBN1 ATP5PO SYPL1 CHPT1 AKAP7 BCAN EEF2 CNR1 RGMA GDE1 ZDHHC12 DHCR7 SOX11 SPCS2 PGRMC2 GNG5 SKA2 FEZF2 EMC6 SCOC CLU RPL19 FERMT2 SOX21 NDUFB11 MBIP TIAM1 MIF4GD RPLP2 AURKB DUSP10 TMEM9 CENPT TIMP3 RPL9 ZIC5 RHOC GSN SPARC KDM4B DNAJC15 ISOC2 RPL23 RPS23 SERPINE2 LRRC49 S100A6 SLC41A1 CLSPN SYT16 HACD3 MTSS1 CD59 ATG10 IRF2BP2 GABARAPL2 ACYP2 PTPRA AP2S1 EXOC1 RALGAPA2 SNCA KPNA2 ZNF827 TM7SF2 PTGFR RPL27A FKBP1A GPC3 RPL24 CDC42EP4 MIF NENF TPX2 GFOD2 CORO2B RANBP1 AMOTL2 SDF2L1 KBTBD11 USP24 PAPSS1 NFIA USP16 TAOK1 HSPA4 SRP14 GPT GRIA3 RPS25 GPR75 EFNB1 CHN1 NDUFB5 VRK3 EIF4A2 SWAP70 PMP22 MYBL2 PSENEN RPS10 JARID2 BCAP31 CDCA3 EOMES DBI RPS17 SLC44A5 BTF3 DCX SNRPN MIS18BP1 MFN1 LRATD1 RPL34 BUB3 RPL4 YWHAZ CCNA2 MZT1 ARHGAP33 ATP5F1A TBC1D16 ILDR2 ACO2 LSM8 CRMP1 IDS ZC3H10 PPA1 PPP1R1B EIF3M PBK NDUFB4 SLC25A4 POLR2G ELOVL2 PCDH10 TNNI3 PIMREG ATG7 LSM4 NPM3 CD63 RPS29 PITPNC1 PCYT2 SMPDL3A CCDC8 PRPSAP2 S1PR1 SYBU NMT2 EIF2A PGRMC1 BAZ1A ECT2 LIMCH1 AIF1L NUF2 RAB1A RGS7 UBE2E3 JTB TAF13 ATP5MC3 PSMB10 NCAPD2 STMN2 HSPB6 DOK5 NELL2 CRIM1 ALDOC MYCBP2 NEUROD1 AP1AR MRPL50 TIMM50 FDFT1 CAP2 NSD2 ARMCX1 ARL8A GJA1 KMT2A SOX12 ACD PNMA2 KIFAP3 PTPDC1 PSMB2 ANP32A RSRC1 NONO PCID2 PARP1 HMGB2 LSS PARK7 MVD TRIM9 LHX2 GNAO1 PTN ODC1 ETNK2 CINP RPS2 PTBP2 LMO4 AS3MT ISYNA1 CMTM5 RPL5 SPIRE1 CD47 RAC1 CCT5 PLSCR1 FZR1 KDELR2 SSNA1 LRPPRC MAOB CCDC34 PARD6B TDRD3 SLC25A20 HNRNPA2B1 FEZ2 NCKAP5 FAM3C TMTC4 EMC3 HNRNPD PHLDA1 KARS1 CALU MEA1 RALB PRNP MAPRE2 SMOX RABGGTB ABCB6 SINHCAF FSCN1 MFAP2 KMT5B APBB2 CTSV MFGE8 GINS1 PIP4P2 LMNB1 CEP170 EXOC3 IRF9 DAG1 RWDD4 RSU1 DAB1 CCND2 MED13 FAM151B DDX5 SPATS2 FECH GAS7 CRYM TFDP1 YWHAE EFEMP2 RPS3 ACSBG1 HMMR RPS9 MCFD2 PLEKHA8 TRIAP1 MLC1 JUN SLC25A26 SSR3 RYBP MINDY2 RPS27A GLO1 TMEM18 SPINK2 INCENP PGLS UBE2C PSMB3 VPS29 ZNF428 RFXANK NFIB NUP62CL ITM2C NDUFA7 MGST3 PRKAR2B LRRC56 KRCC1 CDK6 MSI2 LAMTOR4 TSPAN31 MAPK8 ALDH3A2 ZFYVE21 PRDM16 SRSF3 SP8 CCT4 CITED1 TNRC6A NCAM1 MAP7D3 PDLIM1 CSNK2B CTSD ECHDC1 MAP3K5 ASRGL1 PDLIM3 TMEM184C MSMO1 GNG4 CENPE PDXK RNASEH2C PANK1 SLC26A7 HES4 HECTD1 OGT NINJ1 COL5A2 PDLIM5 FBXW7 HACD2 KRTCAP2 ZNF628 WBP11 PHB2 ALDH2 FADS2 DDX6 EPHA7 PHF20 NUP58 HMBOX1 RCN1 PCBP1

Column: elife-91406-supp2.xlsx-branch_genes_DEG_Seurat-Unnamed_0
Caption: for each state based on the cell clusters defined by UMAP analysis (Figure 3A, **Supplementary file 2**)  Pseudo-time trajectory analysis related to Figure 4.(A) Pseudo-time values for all cells treated in monocle v2. (B) Differentially expressed genes between cells at different pseudo-time branches, obtained by ‘FindMarkers’ Seurat function
Genes (2134): PIMREG SPRY1 TRAPPC5 AKR1B1 GAR1 TCP11L2 EFEMP2 NES ATP7A OST4 MRPL23 ATP2A2 VMA21 BAD TTC28 POLR2H DYNLT2B LRRIQ1 SFRP1 CLU SPINK2 RILPL2 RAP1A KNSTRN CELF5 NDUFA7 AURKB PNP MKRN1 JUN BCL11A DCPS RHOC CCDC81 PPP1R12A RFX2 BCAP31 NSMF RPS27A COMMD6 PPIC TSPAN5 MCM3 RAB3A COBL PRDX4 KLHL7 PLEK2 ING2 TSPYL1 RPSA DRC7 RBM8A CDK2AP1 STMN1 DARS1 NEUROD6 SERINC1 NUCKS1 FZD3 PARM1 PPP1R11 SCRG1 RNF168 BLOC1S1 GMPS GPAM FDPS AP1AR NEUROD2 ZNF423 SELENOW NPC2 CUEDC2 JAM2 PFDN2 ARHGAP18 PSPH CMIP UBL5 OLIG2 SREBF2 DGCR6L MKKS ABHD16A AKT3 B2M DECR1 ADAM22 TMX2 ACIN1 CCDC146 CTNND2 PFKL SRSF3 RAP1B AIP CDC42EP4 PITPNM1 NOTCH3 NUDT4 CALR HSPB1 ISCA1 HSPH1 PNISR MAP1LC3B DNAJB6 GPI MAGOH SUCLG1 ARGLU1 SDR16C5 NPHP1 XTBD1 GDE1 PPP2R1A MYCBP DUSP18 CYTH2 PDLIM3 FAM53B NOVA1 RAB11FIP2 GOLGA7 GCA MSMO1 IFI27L2 MDH1 RAB18 SNRPD3 PRELID3A TM2D1 CCDC24 DOK6 HDAC5 BHLHE41 H3-3B YES1 MSI2 MGLL RPS23 TMEM231 SPRED1 NTM DDX39A TLE1 RALYL PXMP2 EFR3B SLU7 SLC7A11 UCHL1 DPY19L4 UBE2E1 ELOVL5 TCP1 LAMTOR4 CTNNA2 ATXN10 PPA1 PDIA4 COQ4 LRIG1 WFDC3 SNTA1 PNRC2 FAM3C PDLIM7 ARL6IP5 SMC2 NEUROD4 COPS9 SNRNP40 PSAP PPP4R3A MORN5 SDF2L1 CD59 SEC61G TOMM34 APLF ATP1B1 EWSR1 TNRC6C RPL32 EIF3D PSENEN LMO4 NDUFB11 CHCHD6 NRBP2 CLTA SYT16 COL9A2 DRC3 FOXN3 HYDIN BTG3 CCT8 SSBP2 AP4M1 MYO6 DNAI7 NAV1 ELOF1 ARMC3 PINK1 JUND ANXA5 RPL15 SUMO1 SAMD4A LITAF YPEL3 SOX21 TTLL7 PITPNC1 CLCN3 GINS1 SNN MIF RIIAD1 CDK4 RPL28 AMOTL1 DPM3 IFT80 SLC14A1 FAM89B IP6K2 BZW2 HS6ST2 ROBO2 FABP5 SWAP70 CENPH SRRM4 RPL7A DPYSL5 CENPF SLC38A1 EVI5 ANKAR DBNDD2 EEF1B2 SRSF1 ARL2BP KCNQ2 RAB21 CCT2 IRF2BP2 GALK1 FABP3 RALGAPA2 REEP5 CENPN SPATS2L IFT46 FAM171B YBX3 RPS4X HSPD1 UBE3A MYEF2 UBC MIX23 ZNHIT2 NME7 CRABP2 TEAD2 HES6 RTP5 GPC2 SLC1A3 EEA1 ACLY RPL26 TIMP3 PET100 ANP32B KRT10 MAP6 AMFR BAZ2A JPT1 CLXN IFT25 STX12 GMNN FSCN1 MNAT1 NLGN4X ENO2 COMT RIBC1 AGMAT PPP2CB NFE2L2 EFHC1 FZR1 LENG8 USP1 LMBRD1 TSPAN3 ANKRD12 EIF1B HIBADH SPP1 EMC6 BAG6 GLUD1 CP BOLA1 LRRC34 TERF2IP CCSER2 YWHAB DNAJC7 HSF2 TAX1BP3 BOC EIF1AX OGN DNAH11 MAPK10 DNAH9 SIRT2 SELENOS GNG5 KCNMB2 TIFA PPP1R1B CFL1 MAP3K5 VAMP5 ASPSCR1 MVB12A FLAD1 DCTN6 CAPSL GLUL ITFG1 SAXO4 SERPINH1 FPGT DTHD1 SMARCD1 DEK RBMX PPP1CB DAW1 UTP11 MRPL45 RFC1 ZCRB1 SUV39H2 ARL8B ANXA2 YTHDF2 BAZ1A PCBP4 SERP1 GNG4 TNNI3 GPX8 SMDT1 IK SNRPG RANGRF HNRNPK SNX24 ODC1 CCDC39 TMBIM6 CPE PCNX4 LMNA CLSTN1 ARID4A EIF3J DNAI3 DRC1 RPL13 CHCHD5 TPRKB KLF3 RPL13A GAS2L2 KDM5B DNAH7 YWHAE AGPAT5 WNK2 OGFRL1 MORN1 KIF3C DCLK1 SRI FAU EIF3H H3-3A FADS1 PLCH1 ETV1 TMED9 RPS19 SNRPD2 HIPK1 DCK SALL3 CEP170 IFT74 MED27 NACC1 TDRP PABPC1 AQP4 ITGA6 MMD2 DYNC2I2 ACAT2 ACTR10 RPS17 STK17A VTA1 SGCB ATP1A2 RSU1 RPS2 IMPDH2 POR GSN TMEM18 RPL23A PIK3C2A RASAL2 TUBB4A ZNF821 TTYH3 RPL22L1 TAX1BP1 APLP2 TOB1 NEK6 SIRPA KITLG G6PC3 SH3GLB1 ERI3 ARX GOLM1 NT5C TM9SF3 RPL24 ATXN2 ABR FGFR1 TMEM138 SMARCB1 MAX UBE2M PTPRZ1 DGKB PTMA EPHA5 MMP2 SPARC NONO FZD6 RPS10 HNRNPH3 CCNH ACBD7 PTGR2 MIB2 FTH1 SMPDL3A BCAT1 PGAM1 TBR1 MAP9 SF3B6 ARL6 LMNB1 VAMP2 LAMTOR1 STOML2 FAM168A GPM6A ABRACL FKBP3 RERE MED28 ZIC5 CD63 BPNT2 RASD1 ZBTB44 ABITRAM TUSC2 AKAP9 ROPN1L LRRC56 TMEM216 NGRN ENKUR MPC2 HS2ST1 PRPSAP2 NDRG2 FYTTD1 PPIB RAB3D PNMA1 GCHFR ACSL3 UBXN6 MIA3 ELAVL1 TMED7 RGS20 CHMP1B ZRANB1 TIMM50 NEK2 APOE MCM7 DNAH12 SLC3A2 RNPS1 LRRC23 HSPB6 RABGAP1 RBBP4 MLC1 FGFR2 QKI NOTCH2 CCT7 EFHC2 HECTD4 SNCAIP ATF4 LKAAEAR1 POLR2I PFKM GRAMD2B MPPED1 CCDC85B ILF2 HMGA2 AS3MT CFAP46 MAP1A PCLAF PLXNB1 SOX2 PARD3 TFDP2 SEMA6A CLIP3 ATG10 CHMP4B MMD PBX1 EIF3M IRAK1BP1 TAOK1 RHNO1 SOX11 TCF7L2 CAMSAP2 RPS12 WNK1 OIP5 IFT54 TCEAL3 CNTNAP2 HARS1 LRRC10B FAM216A ATP5F1A MCM4 SLC41A1 PSMD14 RPS3A IGFBP4 DDR1 CCN4 ZFP36L2 PNMA2 EPHA7 SMIM5 ZIC2 ALKBH7 PPIH RGS22 TAB2 AMZ2 MATR3 UBE2C DPF1 KMT2E ANKRD54 TNIK SLCO5A1 GPAA1 RPS11 ADGRG1 GOLM2 HES1 HELLS MORN3 RACK1 FANK1 BANF1 RPL19 ADI1 FAM217A AKTIP NPAS3 POLR2D IFT52 ZBTB20 SNRPN LIMCH1 LRRC46 GOLIM4 ARHGEF4 TMEM50B PTMS NRN1 CD2BP2 PITHD1 ANAPC13 ACAA1 SNRPE ZKSCAN1 TRMT112 PCBD1 RAMAC SAXO6 CLDND1 CBX1 FAM81A EOMES HMG20B TLE5 AADACL3 ECM2 CDCA7L GPR157 DNAH6 PRMT1 IFT57 DACH1 SEC63 ARHGDIB NQO1 TBCA ZNF827 PAIP2 RGL2 DDX17 IGFBP2 G3BP1 PHLDA1 HS3ST1 GP1BB TSPO GPR37L1 PXDC1 NDUFA13 SETD7 SEC14L1 LMNTD1 PELI2 ANKRD45 PMPCB SCD IGF2BP2 RPL12 CDCA7 RHPN1 DPYSL2 NPM3 NAA38 RPS13 FBXO15 PLTP SCAMP1 ATP5PB RAI14 ANKUB1 LDOC1 ITM2C NSMCE1 SALL1 MLLT3 UBE2U HNRNPH1 RPGR LRPAP1 B3GNT4 HNRNPL MICOS10 SERPINE2 NDUFC1 REV3L LLGL1 ELOB TNFRSF19 BRI3 SPTBN1 ADGB RPL30 ZNF292 RPS15A SYNC TNFAIP8 NDUFB9 MAP1B RRM2 MEIS2 S1PR1 HNRNPA0 PLEKHF2 RASGRP2 DIAPH3 HMGB3 LTBP3 NNAT NRSN2 RUFY3 CCDC181 PTP4A2 LYRM1 RHOB DYNLL1 IQCK TSEN15 SLC38A3 MED31 PNKD PSME3IP1 NDUFB4 ATOX1 TBC1D16 GPC6 MZT2B HMGB1 AMOTL2 HES5 ATRX PON2 SPATA17 SRSF7 TYMS SCARB2 IMP3 SOX9 CCNB1 ATG3 SNRPF TCEAL9 GPN1 EIF4A2 GNAO1 EIF2A AIF1L NTRK2 PYGB NUF2 SRSF5 TNC MAD2L1 NASP U2AF1 GLIS3 SPP2 PSMA7 TTC34 TAGLN3 TMEM17 PTGFR PARD3B NINJ1 TMEM9B TEX30 CFAP20 SLITRK2 FGF13 ACTR3B TSPAN13 TRIM37 PBXIP1 AVPI1 RBP1 DBI HOPX PAOX LYPD1 EXOSC10 PALS1 DYNLT2 SOX4 SSB PDPN NEO1 TPM2 HSPA4L NXT1 TMED10 CA9 PTP4A1 RBFOX2 KIF5B NDUFA1 PTPRD MFAP2 RND3 WBP1 CCDC15 CMBL FTL IPO13 CRYAB MLEC MASP1 EFNB2 PAFAH1B3 AZIN1 UNC45A RRAGD PSME2 LRRC58 MLF1 PHACTR1 TUBB FOXG1 ID2 RAB5A ASAP2 UPF3B CALM2 RPL5 NDUFB1 STRBP CFAP144 MRPS14 HTRA1 CKB MGST1 KIF21B SNRPA1 RPS25 EPHB1 LSM10 PRR7 JMJD8 EMX1 MIS18A MAPK8 PSMA5 TMSB10 HACD2 MLX MICU2 PTRH1 STXBP6 RAB6A PCDH17 STXBP1 TPP1 CEP85 STAG2 ITM2B ARPP19 FAM234A CFAP36 PRDX2 CACHD1 GJB6 KIDINS220 PCDH9 FEZ2 SLC1A2 APBB2 CETN3 TRIP11 CAPNS1 ACTL6A TAGLN2 NSL1 UBE2E3 NEUROG2 HMGCS1 KHDRBS1 DLGAP1 MORF4L1 RBM3 PRKX DRC8 EIF3I IGFBP7 TMEM47 MRPL50 FBXO36 FBXW7 HNRNPAB CERS6 CDC5L LSM5 NF1 DNAJB13 FRMD4A MLF2 DYNC2LI1 CSPG5 GPR137 EHBP1 REST ENHO MAD2L1BP VDAC2 GSG1 NSD3 B9D1 BCCIP SRPK1 KIF21A RFX3 EFCAB11 HK1 CAVIN4 ABCB6 EMX2 TBL1XR1 SALL2 RHEB AHI1 DYNLT1 PFKP LRRC71 SMARCC1 GLO1 ANP32E FKBP2 PUDP IDH2 TGIF1 MAP4 RANBP1 RCBTB2 SHISAL1 KLF16 CRMP1 GPM6B TMEM160 HPCAL1 DEPDC1B TMX4 RPS26 SEC11C IQSEC1 NPEPPS PCDH10 SPRY2 SPAG17 NFE2L1 NME4 BUB3 PSMA3 FAM174A CCT3 IL6ST UBE2E2 DCTPP1 IGIP PCBP2 BOLA3 MGARP ADAM9 TCF4 SCOC HES4 TWSG1 CXXC5 RFX4 UFM1 RNF13 UBAC1 AZI2 UGP2 RIDA KLHL13 DNPH1 KIF1B UBA52 BLOC1S2 RPL7L1 FAM204A RPS3 CCT6A S100A6 STX2 GM2A PSMA1 ATP5PF TFAP4 TBCB SLC25A6 CDK16 ECH1 AHNAK PKN1 LY6H TCEA2 SYNE1 VCAM1 CCNG2 SNCA HSPE1 NDUFV3 ERBIN ZNF704 GYPC ROBO1 ZEB1 DNAAF1 SPA17 SMAD1 PDCD5 TFDP1 FABP7 TTC3 FSD1L CFAP53 MFGE8 NADK2 MTMR6 NAPA TIPRL SMARCE1 UBXN1 IGBP1 PTPRA CFAP43 SFXN5 ZCCHC12 DALRD3 GTF2F1 DDRGK1 NUBPL SDC2 HINT1 DPYSL4 LRRC28 CAPZA2 KIAA0408 SIAH1 SLC1A4 VAMP8 PHPT1 CFAP54 RABL2B RDX ROMO1 TCF7L1 WDR26 DNAJA1 SERPINB6 SPATA24 LRTOMT PAX6 RPS16 NRXN1 PTN ID1 BASP1 RALY ZNF207 MAP4K4 HMGB2 VEPH1 RC3H1 DDA1 SHANK2 PSIP1 NCS1 TRIM59 PARK7 NCALD CCDC66 ZNF385D SOD1 ZFAND5 DHCR24 CRIP1 EPHA3 RAMP1 AHCYL1 EIF3L IQGAP2 TPT1 RPL37A RPL9 SAT1 ROPN1 ECT2L FYN CAST PAWR CIAO2B GUK1 MSH6 SSPN MAPRE3 ZNHIT1 DPP7 CFL2 NUDC S100B UNG IFT43 CHURC1 ITGAV SMIM18 EIF4G3 NDUFA8 PRC1 THRA CRELD2 DNAJC9 NME9 SESN3 CHCHD2 DNAAF10 PLEKHB2 PGM1 FBXW9 RAB10 SUB1 LYPLA1 LHFPL6 KDELR1 PKM SCRN1 VIM ANP32A CAMK2G CD24 AGRN TTC21A PAICS SLC6A15 SPATA6 PPIA EIF3E CCNB2 CRYBA1 SYPL1 PTTG1IP RPL37 APC CHMP5 RNF32 APP DUT SLC25A1 NUP37 AKIP1 ABHD4 DDAH2 ORC6 ARMCX5 KIAA0319 ZC3H13 HMGCR YAP1 SLIT2 LCA5 NKPD1 RPL4 SUMO2 RPS24 GNG12 DNAH10 ACTL6B PPA2 PHGDH CCND1 PRNP NCAM1 BAALC RTN1 TRIB2 PDLIM5 MID1IP1 SMCO4 RPL36A PLPP3 LYN CCDC74B CDCA3 BOLA2B RNF180 APOD FIBIN UPF3A IDH3B ZNF32 CIB1 ANAPC16 PTGFRN PODXL2 RBM25 MPRIP GTF2B RPLP2 RUVBL2 PBRM1 TPPP3 SPAST RAB28 ALDH7A1 ATP6V1G1 ST6GALNAC2 ATP1A1 DYNLRB2 LYRM2 ATG12 PSMD13 PPIL6 CCDC186 CALD1 TTI1 MAML2 FNBP1L CIMIP2B KLF7 PLP1 PPP3CA UBL3 PDCD6IP CFAP44 IGFBPL1 NDUFS6 NUDT21 SPEF2 SPCS1 TCF12 RPS14 ECI1 MEAF6 NME1 UQCC5 TRIM2 DOCK7 KCNIP3 SMS PABPN1 TMEM131 CEP350 LDHB PRICKLE4 BNC1 DYNLRB1 NDE1 EXOC5 RPGRIP1L RTN3 NIFK ABI2 SNRPB2 TRIM9 HINT2 HNRNPM CHMP2A RPS6 HPRT1 BGN MAP2 ING4 SMARCD3 ANKS1B PEG3 HMGA1 ERLEC1 TPX2 RTL5 GOLPH3 ZBTB18 BAZ2B ARHGAP5 AGO1 S100A1 PEPD LSM6 APOC1 RGCC UBE2S RPL27 COPRS SAR1B HSP90AB1 TAF9 HIGD1A EIF3G RPS5 RARRES2 PSMB5 IDH1 RPL27A NCKAP5 ANKRD6 SCNM1 CNIH2 SSR2 ACADM SIVA1 TBPL1 IER2 COMMD3 SPAG9 POLR3K AASDHPPT PTPDC1 CCN1 SEC13 PCYT2 LAPTM4A LSM8 FOXJ1 PSMA6 IPO5 SMIM19 CCDC50 GMPR ACP1 CCP110 CITED1 CCDC28B CDK6 DUSP1 UNC119B YWHAG PIGY NRG1 TMEM14C TMEM106B TIMM13 PPP1R36 DNMT1 UBR5 CETN2 NEBL EIF3K ARHGEF12 COPE JAK1 SKA2 FAM229B GHITM NMRAL1 AP2S1 CLEC3B MAP7D3 ACO2 SSNA1 LRAT PITPNA TOGARAM1 SHISA5 GJA1 RPL7 DNER EPB41L3 MOXD1 LYL1 PQBP1 BRD3 TSGA10 CCK CNN3 JOSD2 NFIB ENAH PKIG HEPACAM ZC3H10 FUT9 ADORA2B YWHAH COPS2 SLF1 NDUFS5 ERH RHOA MPC1 ADAMTS8 PSAT1 VPS37B SARAF HEY1 PSMG3 CELF2 SORBS1 TMPO MRPS33 MAP1LC3A HOOK3 TEKT2 LZTFL1 LSAMP WTAP GAS7 GPD1 BMP7 RALB PRADC1 LRRCC1 LRP10 CEP41 BCAN SPCS2 HSPA5 TENM4 SCP2 MCM6 ERICH2 LGALS1 ASRGL1 SRGAP3 ARHGEF33 DRAP1 CIPC LYPLA2 NOP53 LRRN3 GTSE1 SPAG1 HSD17B12 MTF2 ENKD1 PRELID3B RAD54B SMIM11 NBR1 CADM1 GABARAPL2 NCAN FEN1 RFC2 ZHX2 TMEM98 DRC2 ATP1B2 CMTM5 MARCKSL1 HNRNPU ATP2B4 MAPK8IP1 CDC42EP3 FUBP3 TST TCAF1 TXN CTSF DNAAF11 BEX5 RAB11A RPL14 LSS SNX3 TMEM256 TMEM108 PAK3 PLEC SPATA7 RPS20 TEX264 CISD3 MEX3A STON2 ITGB1 ASPM ELAVL2 NDUFB5 PGD STMN4 SHISA4 FXYD1 FAM161A TNRC6B PIH1D2 SDHD TPI1 MID1 ANKRD37 RPL10A LAMTOR2 LTBP4 SEZ6 ISYNA1 SRP14 LDHA ABCC5 CADM2 ILK UROS MAPK15 DNAL4 DCDC2 FASN SPATA18 CHD3 WWC1 ARMC10 CAMLG DPY19L1 AMD1 RAN SSR4 RBSN NIN S100A16 ZMIZ1 MEST PRR13 DDAH1 HDAC2 NPDC1 NDUFA2 PDE6H SAXO2 CFAP221 OAZ1 NPM1 ALDH2 IFT81 ADGRL3 ZNF706 ARPC1A METTL27 TMCO1 LAPTM4B SLC39A6 DTYMK RAD21 COL2A1 CDON BBIP1 NUP62CL SCG5 SQLE CTHRC1 NUSAP1 KCTD1 PTS EPHX2 CDK1 DYNC2I1 TMEM167A CREB5 SGO2 TSPAN7 PRPS2 TMEM59 GAPDH FUS LAP3 MPLKIP FAM162A SCAND1 MKI67 FHL1 CTNNB1 NDUFS2 MBOAT7 HSBP1 RPS27 HNRNPA3 PARVA TM9SF2 SMARCA2 COQ10A POLR1F RFTN2 CAVIN1 RSL1D1 S100A11 PACSIN3 ZFP36L1 GLI3 CPD SPARCL1 KCTD17 DNAJC1 RPS7 UBE2I RABAC1 LMO3 MGST3 NCR3 TENM3 PRDX5 CCNA2 DBN1 CDKL4 EFNB1 SORBS2 ZSCAN1 DYDC2 CMC1 RPA3 MMADHC ENO3 MAK HSPA8 CORO1C ZNF628 VPS72 SMARCA4 IGSF21 SLC16A12 PCM1 FBL ILF3 UBXN11 CLTC PDF NMNAT2 LRRTM3 MEIG1 CCT4 CIMAP1B PLXNB2 TKT MRPS22 MRPL51 KLHL5 NFIX RCN1 WDR38 IQCH ETFA GNAI2 IDS NHP2 SNRPD1 ANXA1 DTX3 PRTFDC1 KHDRBS3 KPNB1 SLC25A3 DAB1 CSNK2A1 BNIP3 ZFYVE21 RPL29 SAT2 DNAJA4 PPM1E GDI1 ATP5MF FRMD4B MRPS6 PACRG SLC25A12 ATP5F1B CDH2 FNDC3B COPS3 LRPPRC TOP2A RPL36 RTN4IP1 LIX1 IFT122 SLC16A2 ACADVL SLC71A2 ARL6IP1 TSPYL5 DHX40 CFAP45 NDFIP2 HMGN3 MRPL11 MBOAT2 RPL18A MLLT1 PCSK1N PPP1R14B RPL10 DPCD ARL8A AP1S2 TPBG LHX2 SSTR2 G3BP2 PPP1R16A ZC2HC1C SPAG6 RPL3 SCRT2 MOB1A SYBU PMP22 CEP83 UBQLN1 ITGB5 HSP90AA1 ANK2 ZFHX4 CCT5 GRIA2 ADAP1 CKAP2 MAP3K13 CALML4 BTF3 TRIL BCL7A ATP6V1E1 ACYP2 FGFBP3 TP53BP2 TRAF4 RPL11 RNASEH2C NREP ATIC IMPA1 FAM216B WBP2 FGFR3 PSMD6 ATP1B3 BCAS4 RGMA SNRPC TMEM127 NDUFB7 CFAP210 HEG1 RNASEK FOS FNTA PDLIM4 SPEF1 CHN1 KTN1 ACTR1A CANX MYL6 DAZAP2 FADS2 AHCY TRIM13 TRAK1 CDKL2 RPS18 ARMCX1 CNTFR ARVCF POLB CBX3 SOX6 RPL8 SSBP4 SLC7A10 DCTN2 FIS1 WSB1 GFAP BBOF1 LRCH2 CTNNAL1 ADD1 RPL21 MAP2K2 FKBP4 MIA2 SLC24A4 FAM149A DNAAF6 RPS9 TTR PTTG1 RASGEF1B AK9 ABHD17B CCNG1 MSRB3 ENO1 B3GALNT1 PGK1 ARID4B RAB11B EMID1 GNAQ FLRT3 GPC4 JTB KRTCAP2 FNBP1 STX7 USP3 IL34 EXOSC4 DYNC1I2 NFIA ENPP5 ATRIP SEC61A1 ELAVL4 RPS27L EZR TRAF3IP2 GLG1 DAG1 NEUROD1 OAZ2 TMEM52 GPT2 NDUFAB1 NDUFA3 SINHCAF HSD17B10 CDK5R1 ETV5 PPID TSG101 ATP5F1C CNBP CAPS2 LSM7 RNASEH2B DRC9 NEK10 MNS1 CD47 NECAP1 GPR75 AP2M1 TCHP TAOK3 SNRPB GPATCH2 NACA EIF4A1 TM7SF2 CSRP2 NME3 RFC4 AK2 PPP2R5E CTSV TAF13 SEC62 RPL34 ATP6V0E1 NWD1 RPL23 PHF14 TCTN2 ARL13B L1CAM TTYH1 TDG EIF4A3 APBB1IP FHOD3 DDX5 AKAP7 DNAJC2 CDKN2C CDK2 PLIN3 DNAJC19 PCMT1 MCM2 ELMOD2 HMGN1 MTSS1 CENPA DKK3 FLACC1 B4GAT1 RPL6 GDPD2 CFAP126 RSPH1 CFAP70 YBX1 SYT11 RRS1 KDELR2 CTSD CMC2 SNRPA SHMT2 NR2E1 ADCYAP1R1 DCTN3 SMC4 OSBPL2 RBL2 PRDX6 CAP2 TPD52L1 HSDL1 DPP6 PRKAR1A KRCC1 OXLD1 CDC20 DEUP1 TIMP2 OTUB1 TMSB4X GOLGB1 BACH2 CAPS KIFAP3 CSDE1 PSMC2 RPL18 CFAP52 CD81 CEP126 PDK1 PTGES3 MANEA DPY30 BZW1 STMN2 IFNGR2 HNRNPF RTN4 TNRC6A CCDC34 BTF3L4 RRM1 IFT27 NELL2 RAB6B GTF2H5 PDIA6 NIPSNAP1 GPX1 TUSC3 GSK3B PSMG1 AP1S1 ATP5PO LIMD2 STK16 TEKT1 GSTA4 RD3L DRC12 SLC35B4 RBM23 ARK2C LAMP1 CDKN1A UBXN10 CENPE ZMAT3 FAT4 DCX ALDOC NUTF2 ARL3 EXOSC5 THBS3 ZNF711 CDH4 RBPJ TIMM17B MACF1 EIF1 BTBD17 ENC1 UCP2 JAM3 ELAVL3 NDUFB8 ERCC1 ATP5MC1 MDK ADD3 PLXNA2 PHF5A AK1 OGA ALDOA NYAP1 GAP43 SPTAN1 EMC3 CLIC1 MPDZ PHF20L1 EEF1G CCDC160 CIRBP HSP90B1 ARPC3 ATXN1 ANTXR1 TPM1 TUFM EIF2S3 DNAJC15 TCTN1 CCND2 ADGRL2 PBK TRPS1 PCP4L1 GABPB2 DUSP4 TMEM89 IGFBP5 MN1 DENND5A FAM181A CAMK2N1 SERBP1 PPIL4 PGRMC1 TRIQK PCNA MPPED2 DENND6B HNRNPA2B1 TOX3 RPLP0 EEF2 KIAA2012 NRXN2 COL9A3 PFN1 ITGB8 PDK3 DAP3 RBM26 ATP6V0B RPS29 CSDC2 PEA15 DROSHA RNF187 S100A10 RPL22 SLC22A17 NHERF1 COL17A1 CALM1 ATP5MG HP1BP3 EIF4B PIGP DTNA EFHB ANGPT1 REEP1 EEF1A1 SFT2D1 UHRF1 ATAT1 SCN7A CENPC KIF22 MYCN ATP6V0D1 ANTKMT NISCH RASSF9 PDLIM1 LSM4 PPP2R2B MTAP SERF2 RPS8 DNAI4 SC5D TTLL1 FANCF CTXN1 WLS RTF1 USE1 ADGRB3 GNL3L RPL35 MVD ANXA11 NFIC FAT1 MAGT1 TMEM100 DNAH5 YWHAZ TXNL1 FEZF2 NAP1L1 FAM81B NDFIP1 DSTN RNF170 ARL4A WDR54 ABHD14A YPEL1 PLAG1 SMIM7 PTBP1 NUDT3 TSC22D4 IFT22 KARS1 SPC24 LRP8 MINDY2 LRATD1 GINS2

Column: elife-91406-supp5.xlsx-D_common_tRG_markers-gene
Caption: clusters (vRG and oRG for the human dataset) across species (Figure 6C and D, **Supplementary file 5**)  Human-ferret integration, metadata, cluster markers, related to Figure 6.(A) Metadata for each cell in the integrated dataset. Ferret data was integrated with Nowakowski et al., 2017 (Science) dataset. (B) Cluster markers used for calculating genescore in Figure 6C–D, obtained from Nowakowski et al., 2017. (C) Correlation between ferret and human cluster markers as shown in Figure 6C–D. (D) Markers shared between ferret and human truncated radial glia (tRG). (E) tRG score for ferret and human cells as shown in Figure 6F. Markers in D were used for calculating tRG score in Figure 3F
Genes (216): B2M WWC1 PDLIM3 FABP5 TTYH1 ITGAV NFE2L2 FOS DTX4 JUND ZFP36L1 PLTP FDPS ZFHX4 LRRC58 STAG2 JAM2 TOB1 TRPS1 CD63 CNN3 EPB41L3 HES1 GLI3 SYT11 ZIC5 GNG12 GPAM TAGLN2 TAF13 SOX2 TSPAN6 IGFBP5 CDON PPP1CB VIM SCP2 PON2 HOPX TPM1 CETN2 ITM2C SNCAIP THBS3 DTNA ITGB1 ADAM9 IQGAP2 PALLD JUNB PDPN PAX6 RHOB LITAF TIMM10B TMEM47 CLNS1A GOLM1 COMT SFXN5 NFE2L1 MLF1 ALDH7A1 SPAG9 GLO1 FHL1 LHX2 ATP1A2 GOLM2 RFX4 CXXC5 CLDND1 GNG5 NADK2 GOLIM4 AIF1L SMIM7 PTGFRN EGR1 SERPINH1 HSD17B12 CRYAB ZHX2 CCN1 YBX3 CANX RSU1 FEZ2 MSMO1 EMX2 ATP1B2 RHOA HSPB1 PAWR GFAP PEA15 EZR IL6ST PLPP3 KIF1A RFTN2 KIF1B NUDT4 AZIN1 NAP1L1 SLC1A3 GPM6B JAM3 SPARC RHOC UBL3 LRRTM3 BCAN MDK ANXA1 B3GALNT1 DAG1 ACYP2 SESN3 HTRA1 IFT57 GLUD1 TMBIM6 PSAP TCEAL9 FUT9 MLC1 NEK6 ELOVL5 ERBIN ANXA5 HIGD1A MYL6 LRIG1 SAMD4A ARL13B GLUL HMGCS1 TSPAN3 FGFR1 MGST3 YAP1 LRP10 PTPRZ1 LRATD2 EVI5 SRSF5 STON2 DBI CLU STK17A SDC2 JUN NEO1 FABP7 FADS2 PMP22 MYO6 ZFP36L2 NOTCH2 TIMM13 INHBB TRIM9 PIK3C2A SOX9 ITGA6 CREB5 TMED10 BBIP1 ITGB8 IER2 MAGT1 FAT1 SCD TRIM2 NDRG2 HMGN3 SQLE PNRC2 MFAP2 ARPP19 ZBTB20 MINDY2 DNAJC19 SCRN1 DDAH1 PEG3 NFIA TMCO1 FGFR2 SDHD NPAS3 MASP1 CALCOCO2 TLE1 NCAN GCA SERP1 CNTFR CTNNA1 ENHO ARHGAP5 PTN NAA38 ALDOA ECH1 PHGDH PSAT1 PPP1R12A CKB QKI ANXA2 CLCN3 LSAMP TCF7L2 REEP3
